Paper: PMC12123433
Gene lists read by software from the paper's tables and supplementary files (Rummagene). Names were converted to human gene symbols, whatever the organism studied; row order is not kept.

Column: fgene-16-1583838.nxml-TABLE_2-Gene
Genes (9): TNNI3, PRKAG2, MYH7, TNNT2, CSRP3, JPH2, DES, FLNC, MYBPC3
